Paper: PMC10317988
Gene lists read by software from the paper's tables and supplementary files (Rummagene). Names were converted to human gene symbols, whatever the organism studied; row order is not kept.

Column: 12276_2023_994_MOESM1_ESM.pdf-0-Gene
Caption: (GraphPad Software, Inc., San Diego, CA, USA). Detailed procedures are described in our previous report**1**  Supplementary information
Genes (15): ACE, AGT, AGTR1, AGTR2, CEBPB, ENPEP, MAS1, MME, NR3C1, NR3C2, PRCP, RELA, REN, SRC, STAT3
